Paper: PMC13592696 (part 7 of 9)
Source: Rummagene, which extracts columns of genes from supplementary tables. Genes are given as human symbols even where the study used another organism, and not in the table's order.

Column: pntd.0014593.s006.xlsx-0_1_DOWN-Common
Genes (957): REPIN1, PDCD4, SYNPO, C8orf58, AP5B1, TIFA, BCL10, TWIST1, SINHCAF, GOLPH3L, NIF3L1, TMEM263, POGLUT3, ZNF787, CUTC, UBE2O, TYW2, TMEM125, PTP4A1, KMT5B, DNAJA1, AXIN1, DLX5, EMSY, PNRC1, KAT14, ARLN, PNPLA2, ELOVL1, PABPC4, MIS18BP1, SRRD, DELE1, CSDE1, IBA57, CPZ, PAX9, ZFP36L1, KHNYN, PUM2, BCL9L, PBXIP1, HBP1, FANCF, STON1, LRRC3, MYL11, CPT1A, SCAF8, SRSF2, ANP32E, CCDC174, C1GALT1, THG1L, RAB38, HCFC1R1, BNIP3L, AMIGO2, DHX40, MIEF1, SKA2, MET, NCAPD2, TMEM18, GAS1, GRB7, LHFPL6, DEPP1, TLE3, VLDLR, KRT8, CCDC77, EIF1AD, LMNB1, TIMM9, SMC3, MAF1, COQ8A, ING3, LAYN, PRSS8, SZRD1, JDP2, OTX2, MSL2, RNF19B, ZMYND8, SLC1A5, HNRNPA1L2, MIDEAS, IPO7, CXXC5, MYADM, EDA2R, CCNG1, PRSS16, ULBP1, SACK1D, HNRNPUL1, CEBPD, SIN3A, ZNF227, RAB40B, DPCD, SFXN3, DEK, DNMT3A, MACIR, G2E3, TRIQK, SRSF3, RPUSD4, FRAT2, SP3, HERPUD1, HMG20A, BMF, ATF4, AAR2, NFIL3, ZNF395, GRHL1, ASB8, ZBTB26, RAB14, EPAS1, TGIF1, SERTAD3, SF3A1, MOB3A, TMCC3, CWC22, ZSCAN12, DCAF1, ZCCHC3, RFWD3, ZFP62, DLG3, ZNF33B, WAC, B3GNT5, FIZ1, NAIF1, RAD21, NCAPH, PDE4D, RETREG2, SYS1, TRIML1, DAZAP2, SLC2A1, OXSM, SLC12A3, SRI, PIGC, ZNF207, ATP6V1B1, PPFIBP2, SPTBN1, RAB17, HCFC1, PPM1A, FHL2, FASTKD5, QPRT, YARS1, CREBZF, BFAR, SLC38A2, PPP4R3A, B4GALT3, HILPDA, DDX59, CEBPA, TRPV6, EIF4B, SHMT2, SIAH1, ZNF230, TFG, NUSAP1, ZNF33A, TAF5L, SIK1, SMIM7, YDJC, RHOU, DCLRE1B, PDE4DIP, ZFP42, SRSF10, PRSS22, WTAP, BAMBI, TRIM59, KLF3, CARS1, RBMX, RTN2, KNSTRN, RBM23, EWSR1, TIMM44, HNRNPA1, AMD1, PPP1CC, DLX6, TBC1D17, JKAMP, ZFX, TWNK, DCUN1D5, NUCKS1, RAB11FIP4, SF3B3, HNRNPD, RNF220, STC1, INSIG2, NEDD9, HAND1, YJU2, SMARCD1, ARMCX5, TFAP2A, EPHB3, PBDC1, CLSTN3, HAUS8, SKIC3, ABTB1, RABIF, DCAF16, ZNF165, FTH1, PHF23, SLC7A5, BCL9, JADE2, DOLPP1, PBX2, IRF6, G3BP1, TXNRD1, CORO2A, NDC80, ZNF45, CDK1, ZNF551, CGN, BUB1B, DAPK1, TMEM53, MTHFD2, MTFR2, GATA2, HMGB3, HPDL, RAB11B, MAP2K7, DEPDC1, IQCB1, ZNF740, UBL4A, ACKR2, MED1, MORF4L1, CNOT8, CTH, RHOB, TCP11L2, PPP1R9B, FOXO3, TNIP1, FAM217B, CYB561D1, ZNF738, B3GNT2, BCOR, PRC1, FOXO4, HMGN4, CHTOP, HSPA13, CTDSP1, RFK, PATZ1, RTL6, PCNP, GJC1, EIF2A, ZBTB10, COIL, ASS1, FUNDC1, TFEB, GINS1, WIPF2, CDC5L, IER5, ATG9A, NPEPPS, N4BP3, ZNF202, ABITRAM, CDC20, CENPF, SARS1, PLEKHA3, EFNA1, SMAGP, ARSK, ZNF114, FOS, HACL1, ZBED1, DMAC1, MARCKS, ANP32B, NUP62, ZNF322, SLC6A9, PSRC1, SPRY1, CENPL, OPA3, HNRNPA0, NDC1, LPCAT4, NR1I3, LEO1, RXRB, FSTL3, POLR3B, TCEAL4, NEK2, SERINC3, ALAS1, UCK2, NBR1, SWAP70, SLC38A1, PHLDA3, TSKU, SART3, DOK4, LMBRD1, PRMT2IP, DDX6, HSPA9, ZSCAN26, CTCF, APBB1IP, SNRPA, CDV3, CDC25C, HNRNPK, SPOP, GADD45A, GSE1, UTP18, RABGGTB, PHC2, PNMA1, SERTAD2, VTCN1, TNFRSF1A, PRR5, PNRC2, HJURP, WDR48, SNAPIN, NDUFB4, PLEKHF1, DNAJB12, STC2, IRX2, YEATS4, SLC7A1, EP300, GPR146, PTCD3, CDC14B, JMJD6, INAVA, KLF15, GDF6, ATG12, CCDC120, ANKMY2, SPAG7, DLC1, ZNF317, CDCA4, SP1, PSAT1, ATF2, SAP30, PPIF, SEMA4C, MRPL44, MECP2, ALKBH5, PRPF38B, UBC, CNTRL, BTG1, RRAGA, PRICKLE3, CCR7, TSN, ERVH48-1, TCAF1, MYOD1, KLF6, CDKN1B, FST, CRKL, PAFAH1B2, MON1B, HNRNPA3, EIF1, MORF4L2, TP63, INTS7, BIRC5, RGL1, SMC4, RAP2C, PHF3, ZSCAN2, NFYA, MSX2, IPMK, NUP35, CMTM3, CCNB1, PLPP3, ERRFI1, RBM22, TAF1B, SESN2, MEX3A, ARHGAP8, CPOX, BEX2, IRX4, TCF7L2, TRAF4, UBE2H, SMARCA1, RNASEH2C, RGS16, TFAP4, GPRASP3, ALX1, LSM11, PHACTR1, MED17, ZIC2, MCM3, ACVR2B, ELF2, CDK7, IMP3, AFG2B, PLEKHA2, MRFAP1L2, HLA-G, FADD, COX20, SLBP, SMG9, CILK1, ANXA8L1, MAT2A, S100A14, TCEAL1, EZR, THUMPD1, MEAK7, SRSF8, CSRP2, EPRS1, SNX12, PUM1, EIF4A2, EIF4A1, KCNN4, SLC19A2, SYNCRIP, ARHGAP18, MCRS1, DDIT4, RNF26, NASP, SMPDL3A, ZNF217, KIF20A, P2RY6, USP22, TTK, XPOT, CCDC142, LDHA, ABCF1, MAT2B, HK1, WBP4, ZNF492, GNL3L, KMT5C, RACGAP1, MDC1, HNRNPDL, CCNF, PNCK, IGF2BP1, LHFPL2, IRF2BP2, SLC7A11, FOLR1, HNRNPR, CCDC12, EIF4EBP1, ZNF532, SHLD3, MYCN, RXRA, ZNF318, SLC16A4, EXTL2, SOCS2, SALL4, PYCR1, HNRNPL, RTL8A, SYNE3, ZBTB14, GNL3, JADE1, CDC42EP4, DBP, BCL2L2, RBM12, KDM3A, MEX3C, NOP16, PDK1, H1-10, SH3GLB1, MGST3, TEX19, AZIN1, GOLGA2, CSF1R, SH3BP5, A4GALT, SETD5, ZNF263, TOR1AIP2, ZNF146, CCDC102A, NCOA4, RAP2B, SLC19A3, SEH1L, WDR82, GOLPH3, KIAA1143, ESRP1, SRRT, MAZ, CCNG2, NAV2, FIGNL2, MBNL3, TRIM71, RBMXL1, CAB39L, AEBP2, TMPO, TOMM34, PEG3, CENPC, MED11, SHISA5, ATOSB, NDRG1, TNFSF10, KRT19, ZNF235, MID1IP1, SLPI, SLC2A3, GRAMD2A, UBE2R2, H1-0, MED10, RFXAP, CLIC1, SOX4, OGFOD3, PTBP1, MARS1, APEX1, MED8, AHDC1, CCNA2, RNF44, DNAJB1, PDHB, DHX15, MRPS18B, MAB21L4, SOX12, DNMT3L, URM1, ELF4, BEX4, MRFAP1, ARF6, COQ7, ZNHIT1, ARMCX3, SAPCD2, CNOT7, ZNF414, RAB20, FUT8, SPIN1, HAVCR1, TDG, RCC2, TET1, POLDIP3, DNAJA2, EBAG9, MARF1, TOMM20, EGLN3, HNRNPU, CSNK2A2, MRFAP1L1, SAYSD1, TGIF2, BOD1, WEE1, RASGRP2, LBR, CD55, AURKB, WBP11, PAIP1, FAM13B, SLC2A14, KIF3B, ZNF771, KIF2C, TRMO, TIMM13, PCK2, PLK2, EIF1B, CCDC51, TFAP2C, RCC1, DSP, ELF3, TAF7, MAGEF1, TNFAIP8, ADM, SRSF4, NR2F2, MBTD1, MCM7, PIM1, SUV39H1, HMGXB4, CHMP1B, CKS1B, LTAP1, SCN8A, BRD2, NECTIN4, NLRP7, RSL24D1, MATR3, TXLNA, RSRC2, CKS2, TOPORS, BLOC1S4, FNBP4, CEBPG, RFX1, VAV3, PLK4, SDHAF1, SNX5, C9orf72, UBA2, PPP1R15A, DCAF7, TOP2A, ARHGAP11A, ZNF385A, CREBL2, ENSA, PIF1, INCENP, TMEM60, PLCXD1, RNF113A, TRIM27, TLE1, CNOT6L, TMEM167B, RAD1, GPX8, WWTR1, PDCD2, AURKA, FOXM1, OTX1, ZNF248, SLU7, AXIN2, XBP1, ZNF689, PHGDH, KCNE3, PPP1R3D, MCL1, NR1D2, YTHDF2, ZNF628, HSD17B11, KIF11, KLF13, PALM3, STK17B, TRIB1, USP1, IRF2BPL, ARHGEF39, CTNNB1, SMTNL2, SLC25A38, ZMIZ1, GSTP1, NGDN, LYSMD3, H2AZ1, EPN3, CLEC7A, MCM9, HNRNPA2B1, CD274, GATA6, GM2A, TET3, DAB2, YPEL5, HMGB2, JRK, ZNRF1, KLHDC3, DUSP12, TRIM6, PLIN2, FNBP1L, LDLR, FUT4, PXDC1, GRSF1, ARID3A, HEY1, IARS1, SCD, CSTF1, WNT6, ZBTB7B, H2BC11, PRMT2, ZNF133, MGA, MRGBP, CCNI, UNK, AKNA, NUBP1, TAF1D, GMEB2, UBALD2, ARAF, ITPKC, ZNF813, BHLHE40, EPB41L4A, ZNF71, EARS2, NONO, ETS2, CUL4B, RBM7, B4GALT1, POGK, UBAP1, HNRNPH3, GADD45G, PELO, FUBP1, HYLS1, SNX10, CBX1, CKAP2L, TPX2, PHPT1, TCERG1, FBXO5, SLC3A2, DLX3, ING1, YPEL3, DNMT3B, NAB2, BCAT1, TCEAL9, CDC7, TARS1, MAD2L1, SQLE, ZNF212, PNPLA8, ATXN7L3B, ID1, DBF4, LTBP4, STAG2, KAT5, UBE2C, NOCT, SMNDC1, CAT, LSM14A, ARRDC2, EXD2, MORN3, CFL2, SAP30L, CTDSP2, PPP1R3B, PTCH1, DMAP1, ANXA8, ISCA1, FAM110A, TUBA1C, NUCLEOLIN, HAX1, THRA, ZFP91, NKAPD1, IRX3, NDUFA1, MRPL54, BCAT2, PHF13, RBM12B, ARHGAP19, LOC102724428, NXPH3, EMP2, ADNP2, TOMM40L, IST1, ZNF345, RIPK4, CMTR2, PLK1, IMP4, ADNP, EIF2S2, EFNB1, NUF2, TCEAL8, PCBP1, DCTN4, LARP7, SMAD6, NMT1, HNRNPH1, SRSF1, TMBIM1, DPPA3, PDCL, CLDN4, CITED2, GARS1, MTUS1, MFSD11, HNRNPA1L3, NEURL3, KLF5, IVNS1ABP, SPMIP8, AKT1S1, FZD5, EPOP, MEIS1, MYC, RNF41, ARL4C, ANGPTL2, DTX4, CCNB2, CAMLG, SREBF1, RASL11B, MACO1, ETAA1, RPL36A, STK16, RNF4, TRIP10, MXD4, KLHL9, E2F6, LMO4, TVP23A, NBPF3, ZNF205, PTTG1, PARPBP, CENPA, GATA3, BMP4, PEF1, AARS1, RBBP8NL, TRIM32, KANK4, BEST1, CWC25, NCOA5, RNF10, RRM2, CALCOCO2, ZBTB24, NFKBIA, ZBTB33, GNE, ATF7IP, HK2, KLHL24

Column: pntd.0014593.s006.xlsx-0_1_DOWN-OROV1_Only
Genes (126): PTPMT1, CACNA1I, CDK17, TMDD1, SMAD7, ZFP36L2, MIDN, GFOD2, KBTBD2, CDC42EP1, DDIT3, GJB7, INO80, TJP3, BRPF3, RGS14, GTSE1, NFKBID, RPUSD1, MDM4, MUC3A, ADM2, TSPAN5, GSDME, ERF, KCTD15, FBRS, TAF6L, TRIB3, TMCO6, ZNF48, SLC35H1, ZC3H10, CTTNBP2, NFKBIL1, FOXO6, FOXO1, MED22, TINF2, TBX3, MEX3B, RASGRF2, RELA, ZCCHC8, RUMY1, CAMSAP1, BAHD1, VPS37C, LIN7B, LENG1, ACTMAP, ZNF8, KDM6B, ZNF668, PPP1R15B, GPT2, SH3BP2, DDA1, CCSAP, GRK6, THOC6, GPR108, NUPR1, SPIN3, SAP130, ZNF331, ZNF692, ADAP2, VEGFA, ERVV-1, RBM39, SH3TC1, TSC22D2, SLC5A10, RASGEF1A, MED7, SLC1A4, LETMD1, RAB11FIP5, SLC29A2, NFIC, SUOX, RUMY4, MKRN3, RUMY3, EXPH5, GRK3, MYOZ1, PCGF1, MAFF, ZNF559, PWWP2B, SLC4A5, ZNF750, GMEB1, FUT1, NR1H2, ZNF606, ZFP1, E2F2, CTDNEP1, LARS1, PMM1, CDT1, CBS, SIAH2, RPP38, RRS1, GDF15, FOXI3, ING4, TEAD3, PPFIA3, ING5, ASNS, BBC3, ZNF282, CNOT12, INTS6, ANKRD24, GPR78, LOC102724560, ITGB4, TRMT61B, S1PR2, SH2B2

Column: pntd.0014593.s006.xlsx-0_1_DOWN-OROV2_Only
Genes (2300): GLO1, FRG1, YTHDF3, NCKAP1, USP30, MYDGF, TAF5, MRPL4, TRAF6, HNRNPF, PRXL2A, JUP, PDCD5, TMOD3, SUPT16H, TMSB4X, CANX, RAB10, TMEM126B, GNG5, KEAP1, U2AF1, HPF1, POP4, VPS29, PIH1D1, TBPL1, PIGO, TMEM43, TIMM23, TPM4, UBE2G1, GGPS1, MTREX, SMS, SLC9B1, UBA5, ASH2L, HSCB, GLIPR1, GPATCH3, FKBP3, POLR2M, STEEP1, ARF4, PRKD3, DDIT4L, FLOT2, RANGRF, ADD3, ATP5PD, MRPL13, WNT11, SNRPA1, GTF3C2, CKAP5, RPL26L1, FRMD4B, NDUFB3, NDUFS3, DHFR, COMTD1, PDRG1, PCDHA12, ZC3H12B, BPNT2, AKR1B1, CCT2, VGLL3, S100A16, C17orf75, PRX, TMEM92, CCDC25, ARPC5, CDKN3, PYROXD1, UGDH, SRP68, TLN1, FBLN1, TSPAN3, LAPTM4A, ADI1, POLE3, CHMP7, ABHD10, NEDD4, PRDX6, MAPK6, CHLSN, EGLN2, RAB9A, QTRT2, UNC13B, NFKBIB, CLDND1, RAVER1, VDAC1, HINT1, MMADHC, EIF3I, SFT2D2, SEC61B, NFE2L1, SDC4, AACS, PRPF40A, SMIM15, SOWAHC, FTL, EIF4E, ILF3, ATP5F1A, PSMA4, CLTC, CCDC59, RPAP3, GORASP1, C3orf52, PRDX3, PPT1, SNW1, MAGEA3, PLIN3, NUS1, IPO11, TMED10, EXOSC8, HDAC1, ABCB6, RGP1, SMN1, C9orf43, SOX13, KGD4, SHCBP1, AAAS, DMKN, HERC3, LDHB, ISOC2, MEPCE, RLIG1, JTB, PSIP1, MCUB, MRPL20, PMP22, DTWD2, NT5C3B, TMEM186, PPP2CA, AK6, RUVBL1, ARF1, TIPRL, FAM20B, JAM3, TMSB10, HAUS1, BOLA2, CYLD, TXNL4A, UBL3, ANXA2, SAE1, EXOC5, NAMPT, TWF1, MRPS23, PLAG1, RILPL2, BCAS2, TMA7, TMSB4Y, REEP4, RRN3, MCM2, BUB3, ZNF319, TLCD3A, STOM, PAGR1, NCBP2, EMC10, SFRP1, TACO1, EBPL, PMVK, SHLD2, GNB1, HOXC13, ZNG1F, SSBP1, IDH2, VAPA, MMGT1, MZT1, JADE3, H2AC6, TPMT, RNF144B, CLCA2, FIGNL1, RBM47, UBTF, EGLN1, FLVCR2, WASF1, KIF23, CSRP1, NIPSNAP3A, TMEM147, RHOD, HARS2, KRT80, HRH1, FGFR2, HSPD1, USP28, PRPF8, DBT, DCTN3, ENO1, GLUD1, PRDX1, MRPS9, DENND6A, SRRM1, TCAF2, DBI, TMPRSS2, PGM1, RPIA, MCIDAS, LRRC58, RUFY2, DLGAP5, NUDT9, HSD17B4, GPI, ABCE1, KRR1, DBN1, ATOX1, PPP4R2, MXD3, LSM5, ID3, RADX, MAGOHB, DNAJC8, PIP4P1, MATCAP2, NDUFS2, TPM3, EMG1, STAU1, SREK1IP1, PPDPF, FBXO21, GIPC1, PCYOX1, KRAS, SEPTIN2, SLC39A6, PHB1, SH3GL3, ERH, TMEM185B, NUP50, COX6C, GALNT6, VAMP7, ZNF22, NOTCH2, SPCS2, UTP23, ADD1, MRS2, FERMT1, SELENOT, OARD1, RAB2A, ZFAND6, PSMB1, SF3B1, ANXA7, S100P, CCDC50, ESD, CSTF2T, YWHAZ, SARAF, TIMM10, LAMB1, CALM3, AMZ2, COX7B, NLRP2, PDZD11, NOP14, RRP1B, RABL3, FOXO3B, SMC2, BTD, TXNDC12, TPI1, ENAH, SLC39A7, TSLIG3B, COG4, GEMIN6, RFC3, CBX8, SH3KBP1, ZNF605, RTN4, NECTIN1, NRIP1, PPP2R1A, NID1, SLC20A1, ALDH5A1, NEDD1, PARP2, EIF4H, EIF2S3, MAP1LC3B, OLFM4, SAV1, THRAP3, RBIS, CDC40, VMA22, PRLR, PSMB3, HMGCS1, ARF5, MBOAT7, PSMA7, SEM1, SLC11A2, RAD51, PRR3, MIMS2, PGK1, NME1, SCO1, GDF9, NQO1, EAPP, TALDO1, METTL14, RPN1, EBLN2, RPL7L1, ATP5MF, GAR1, PAPOLG, BRD3, PEX11A, SCNM1, ATP5F1C, NRDE2, RNF181, PFN1, TMEM106C, ANP32A, SNRPE, MCM6, UBL5, HMGN3, PGAM4, CRYZ, FOSL2, DTD1, RNF145, MRPL11, CCZ1, CHRAC1, FAABTP, NUP43, PDCD6IP, POLR1F, ASRGL1, TMEM141, NDUFAF2, CPSF2, USP21, NDUFAB1, NUDT2, PREB, RNF187, CETN2, SVIP, PGAM1, KRT15, ZNF653, ABHD17A, WASHC2C, NUDT3, LAMTOR3, ITGA5, ST3GAL6, NPC2, RECQL, HCCS, FAM162A, SNU13, CD59, TM9SF4, PPP2R5A, SPPL2A, PEX3, HSPA4, NUAK1, ABHD2, F2RL1, TMEM170A, HDAC2, FDX1, UBR7, MTA2, IKBIP, SMAD4, COA5, ATP5MK, PDP2, PRKAG1, MPHOSPH10, C11orf68, MRPL28, CHD4, FAM204A, MAP2K1, CDK2, RRP36, HSP90AB1, DDX1, METTL1, FH, SPINT2, MED4, ST13, GPN3, CDH1, HSPA8, MTR, INIP, CENPU, AIF1L, PGM2L1, GART, MBIP, GRB2, ECI1, SULT1A4, GALK2, PAF1, CENPN, GEMIN8, UFSP2, ATP2B4, ATF5, RAD17, CENPW, CDKN2AIP, TBCA, S100A10, VTA1, XRCC6, CYB5R1, TMEM11, TMEM237, ARF3, APOC1, YWHAQ, CRYAB, COPA, GALNT3, PSMC2, PCNA, ATP5PO, PSMC5, CPVL, KARS1, DNASE2, HDIP1, BAK1, CDCA2, ATMIN, SPTLC3, MRPS27, TSACC, H2AZ2, UBLCP1, MAPK1IP1L, SELENOI, FADS1, DTL, KLHL5, HACD3, DAAM1, CTNNAL1, ZWILCH, MDH1, TBL1XR1, EGFR, BLMH, CEP20, ZCRB1, MAGEA12, TECR, IQGAP1, ATRN, RNPEP, SIKE1, UNG, MCMBP, SLC4A1AP, DSC3, AK2, ABHD17B, C6orf141, SPART, PKP2, MAL2, KDM3B, PDAP1, SCAMP2, CAPZA2, P4HA1, ABT1, MARCHF8, TBL2, WBP1L, HEMK2, EPC1, EFTUD2, SMIM10L1, DNAJC7, P4HB, TP53INP1, NRSN2, H3-3B, CALR, ZNF326, CTNND1, PSAP, NOAZFP, DMAC2, SUCLA2, NEDD8, KCTD10, RAC1, SMDT1, NDUFS1, MTERF1, SMARCB1, CEP57, CORO1C, STS, NUTF2, MAN2A1, SRP54, TMEM109, ZC3HC1, KANK2, ASNSD1, PHF6, ERGIC2, CRIPT, SFXN4, FXR1, ATP5MJ, NET1, FXN, GOT2, NDUFA8, FUNDC2, ZNF428, PTPA, TMX1, CGGBP1, GLUL, SOAT1, NECAP2, DARS1, ARHGAP29, BRWD3, LSM8, STRAP, DPP3, BCKDHB, LRP1, LSM4, KLHL36, SFMBT1, SPINT1, NUP54, THTPA, CMPK1, CCT8, MRPS22, PRMT6, PFKFB4, ZMAT2, CASP9, SUCLG2, MCCC1, AP2S1, MRPL39, MRPS14, TRIM5, ANXA5, CALD1, ANLN, RAB18, ELP3, PANX1, CDS1, SLC25A24, ERP29, HNRNPLL, UBE2S, IGF2R, NDUFB2, SORT1, GALNT7, ARPP19, TUBA1A, NOB1, DERL1, GATC, COPS2, OSBPL9, LAMTOR5, CLPP, CCDC43, PKM, SUMO3, EXOSC3, PDCD10, SLC29A1, ICE1, COASY, PHAX, UBXN1, DCAF4, RNF114, PFDN4, MPDZ, H3-3A, SRPRB, CRNKL1, METAP2, PAPOLA, RBM3, UBALD1, AMMECR1L, ZNF780A, NFATC2, TRIT1, PTN, VAMP8, MTHFD1L, MPDU1, GLOD4, MEIOC, UBE4B, RRAGB, GPS2, TCEA1, ELP2, STARD3NL, UBA3, BAZ1B, BCL7B, SLC39A9, MRPS18C, DPM1, CPD, DDI2, CCZ1B, RRM2B, SKP1, B4GAT1, LOC102724594, ATP5ME, CADM1, BSG, ZNF511, EFNB2, PARL, G6PC3, ZNF268, APH1B, THUMPD2, DDX3Y, STARD7, GABPA, COMMD8, CLDN12, FANCE, SUB1, CREG1, TMEM33, ATP6V0E1, EIF4E2, FUCA2, SGPP1, DYNC1I2, ZDHHC20, ELAPOR2, VMA21, DYNLT1, RNF138, MAX, RIOK1, ERAL1, LRIF1, ADAM9, SPAG5, MRPS15, MAGOH, PPP4R3B, SAC3D1, TOMM5, TAF11, ATP2A2, CTR9, PXDN, PRKAR2A, TSPYL1, OGFOD1, LAMA1, CCDC71, MRPL49, KDM4A, STMN1, ALKBH2, RAD51AP1, PIAS3, TSPAN6, DDTL, RWDD2A, FKBP4, MFSD1, PPP6R3, ZNF226, CIB1, COX14, MPHOSPH6, NSL1, PEX26, NME6, LSM7, WDR41, REXO2, EOLA2, RNF7, KIF20B, PEX2, PLBD1, CAND1, NR2C2AP, RAB29, CHCHD2, TMEM256, ANAPC16, PDGFA, CHURC1, DSTN, SLC35A5, DHX9, NHP2, AZI2, DNAJC19, SLC7A2, MBTPS2, MXRA5, PSMD10, SDHD, KTN1, MBTPS1, AGFG1, COMMD4, PRR11, OIP5, VHL, PMPCB, DLST, MAP2K6, GIT1, TP53BP2, PSMB4, DYNLL2, NDUFS8, BECN1, RPA3, SPIN2A, GTF3A, PYURF, ACP1, WDHD1, ISOC1, ARG2, CCNI2, NCSTN, IP6K2, CYP2S1, SERBP1, KRT18, SSB, MFN2, ATP2C1, DDX28, NOL7, RABEPK, FECH, AIFM1, TAB2, SCYL2, C1orf52, SNX2, GINM1, TRMT10A, GID8, TTC9, PLS3, ORC6, PTBP3, GXYLT1, RAB11FIP1, ACTL6A, COX6B1, FAM3C, DHX33, ACOT8, TMEM9, RPL36AL, DNAJC21, SNRPD3, KIF4A, TOP2B, GBE1, NSMCE4A, RTF2, MUC15, CSNK2A1, KANSL3, FAXDC2, SKA1, RTF1, STT3B, CDC27, SETDB1, LAMTOR4, CAPN1, GMCL1, NUDT4B, LAMTOR1, UBE2V2, BNIP3, ACBD7, DCTPP1, SUMO2, NRAS, ABCG2, CD99, EIF1AY, NAA30, TMEM14B, CCDC112, TFDP2, COPB1, EIF3A, TRAPPC1, TMEM167A, CASP14, OTULIN, MRPL3, ZNF592, SMAP2, NDUFB9, ARPC1A, CMBL, SKA3, PTPRU, SDHC, NAGPA, ASCL2, ZBTB18, PNKD, RIMKLA, PSMD13, PNP, CAPRIN1, MRPL10, HAT1, THOC7, ALDH7A1, PAFAH2, MRPL9, SDHB, VPS35, DSG2, NREP, MPP1, MPZL1, CXorf49B, SNRPD1, VCP, HMGCR, TMEM38B, ATP6V1G1, PTS, MRPL22, GHITM, SRSF7, CNBP, LITAF, MRPL45, PTGES3, IFNAR1, GOT1, HMGN2, HTATSF1, FAM168B, ZKSCAN4, TAF9, ZNF518A, RNF20, LARP1, MRPL15, DHCR24, NSA2, RAB35, MAPRE1, REXO4, B2M, NT5C, WDR5, MROH8, SLC39A1, TNFAIP1, PSMA3, MCTS2, C19orf12, IPO8, ATP5PB, RMI2, ABCB10, ATP6V1A, ALDH9A1, CDC42, BET1, ARPIN, GLRX, SPRYD3, ITM2C, FCF1, CXorf49, LSM3, ANKZF1, PPIB, XPO7, ACO2, SLC35G1, ACP6, DR1, MTFP1, HNRNPM, TOR1AIP1, NUP37, C1orf174, SMIM3, SPIN2B, NDUFS5, AKAP1, UQCRQ, NUDCD2, SPRYD7, CNOT6, ITGA6, SLC17A5, TAX1BP1, NNT, MKKS, PSMB5, KHSRP, B4GALT4, DCBLD2, CCDC167, ZNF274, XAGE2, PROSER1, FKBP8, ST3GAL5, SAT1, MED21, DFFA, RBM5, ADGRE5, NDUFA12, CLK4, COX6A1, CKMT1B, APLP2, HOXA1, CHCHD4, GPD1L, FBXO8, TYMS, CMTM6, SCOC, SUPT4H1, GALT, ATP5F1E, GDE1, CEBPZOS, DDR1, GFM1, TLK2, DOP1B, VAMP3, WDFY1, TMPRSS13, LRRC42, SNRPB2, G3BP2, KRT10, YAP1, DIS3, RCN1, NSMCE1, FIS1, MANBAL, TRMT10C, POLD3, RAB1B, LASP1, MMP11, KRT7, NAPG, ZNF234, SSR1, PCDHGB5, TIMM17A, POFUT4, KXD1, CCNE1, HMGB1, ZNF37A, ZXDB, RFC1, PSMC1, PGRMC1, ELOVL6, ADO, IGSF9, PSMD8, MCUR1, NTHL1, PERP, NUFIP1, PMEL, LDAH, AKR7A2, PAPSS1, ALG2, NHERF1, C9orf78, OCIAD1, TARBP2, HMMR, DLL1, CNIH1, CHCHD3, NAE1, COX15, SELENOH, EDF1, KAT8, CHIC2, TMEM254, NIPSNAP2, HINT3, TADA1, MRPL16, SLC9A6, UQCR10, MCFD2, SLC35F2, TIMM21, TPGS2, KBTBD7, SURF4, PIK3C3, TNPO3, CDC26, HSDL2, MMS19, SMC1A, GPX1, GAS2L3, GTF2H1, PDIA4, LIN54, RPS27L, DPH2, CAV1, AJUBA, FABP5, SGO2, BMS1, CIAO2B, BEX3, SNX6, CDK6, PABIR1, CA12, HADHB, AP1AR, IL6ST, VPS72, POLR1D, ADAM17, RNF13, SEC24A, POLR2K, CYB5A, SETMAR, LSM12, LRRC61, AKTIP, SNX24, DDX21, ERAP1, CCDC28A, BMI1, DDX3X, MYNN, ITPRIPL2, TXN, ACLY, IFTAP, CNN3, POLR2L, SSRP1, NUDT4, ESPL1, MTIF2, PIN1, HMGN1, ESYT1, CCT6A, RINL, AP2B1, WARS1, RALGPS2, NOL11, GCLC, BAG1, UNC45A, DLD, MRPL17, MRPS18A, RAB8A, XAGE3, DDX18, PYCR2, ARPC2, ZNF266, NOL12, ANXA6, UPRT, SLC44A1, DRG1, NUDT15, AEN, GLB1, BANF1, RHOA, APIP, COMMD7, RHPN2, CANT1, WDSUB1, LPCAT1, NOP10, TBC1D23, ZNF776, PCTP, GTF2H3, WBP2, SGCE, ZMPSTE24, TFAM, TGFBR1, UQCRFS1, IARS2, DCXR, JPT2, OAT, MKI67, LPCAT2, SEL1L, KTI12, SCPEP1, PFDN1, RTKN, SAP18, SRP9, ADH5, TTF1, MDFIC, MSANTD3, ITFG2, SETD7, BARD1, AP1G1, GYS1, TM9SF3, TTC3, PRMT1, PQBP1, CSTB, TRMT112, CDKN1A, GINS3, IDH3A, CHORDC1, NAA15, FKTN, CEBPB, DYNLRB1, NR6A1, RALB, POLI, GTF3C3, ZNF473, SCP2, MRPS11, COMMD2, DCPH1, NARS1, MORN2, PAK1IP1, TMEM139, LANCL1, RPF2, TIMM8B, CARD19, CHMP4B, YAE1, GNPDA1, PSMB2, CD63, NXT2, SLC25A5, SEC23IP, PPCS, RTRAF, ZNF615, HBS1L, ZW10, TBC1D15, FAM234B, CNPY4, ERVK3-1, MITD1, MANSC1, TOR1B, SMAD5, ATIC, PAK2, SAAL1, ASPH, TRIM52, DRG2, PRMT5, KRTCAP2, KCTD2, CWC15, DDX43, SNX4, ATP1B1, NIPSNAP1, THOC3, MEF2D, MIX23, DLG5, RNASEL, ZNF180, MLEC, SLC39A14, PPP2R5E, SIRT6, CHCHD7, ARRB2, CLIC4, PANK4, RIOX2, MAP4K4, LMAN2, PCLAF, WDR36, IMPACT, TMEM50A, RAD51C, SORBS2, MYCT1, ASCC1, MED28, UQCC6, TMEM123, RPA1, COPS5, C1D, UBE2E3, MRPL57, LMAN2L, AP1S1, SUN2, LYPLA1, CCT5, CRIM1, HDAC11, PPP1CA, TMED5, BLOC1S5, GTF2A2, MRPL58, TCTN3, EXOSC5, SNAP23, FJX1, SNX3, SPIN4, FAM178B, ARCN1, LZIC, RCC1L, SMARCE1, ZC3H7A, TFIP11, YWHAE, CACYBP, OAZ1, PRELID2, USP25, ECH1, ALAD, FBXO7, SAR1A, WIPI2, TXNDC5, KDM8, HSP90B1, PJA2, SEPHS2, PRDX4, BCL2L1, MRPL43, RPP25L, FBXL3, AKIRIN2, PRXL2C, PFKFB3, IKZF5, SELENON, MAP3K7, TINAGL1, CHMP5, NXT1, PCDHGA2, ZMYM3, RDH10, GNAS, TMEM87A, GTPBP8, GGCT, ZNF830, IMMT, PEX19, FAM133B, AGL, TOMM22, ZNRD2, REEP5, BRMS1L, UBE2Q1, CHCHD1, ALDOA, COX7A2, UBE2L3, METTL8, AAMP, MCTS1, SREK1, ZBTB12, SEMA4B, ZNG1B, CDIPT, OCLN, CITED4, UBE2Z, DCAF12, NCAPG, DSEL, SYF2, HDGF, PPP1R11, BORA, DPY30, DAXX, TSPAN31, CAP1, DNMT1, ALKBH8, NDUFS4, MRPL19, GPKOW, POP7, PSMG1, CCT3, ZNF860, PTPN11, PIN4, GABARAP, NFE2L3, NDUFAF7, UGP2, MRPL47, BRCC3, GTF2F1, IDH1, EIF5A, LAMTOR2, PAIP2B, CTSC, PPIL1, CDCA8, FAM78A, MSMP, SRRM5, SLC27A6, TMTC3, NUBPL, EBP, KIF18A, RAB6A, PMF1, REST, CEP55, PRDX2, TMEM230, YARS2, PPIH, TBC1D22B, GPATCH4, PDGFRB, ADAM10, CDK2AP1, PPAT, PPP1R8, RITA1, ERLIN2, ATP5MC1, TUBA1B, PTP4A2, CS, ISCU, KMT5A, ARPC3, CUL1, PSMG2, COA6, MIP, CTNNA1, PSMC6, LAMP2, ENY2, LIN28A, TMED7, AFAP1, EIF3D, TNC, GNB4, IFNAR2, MME, TMEM59, FRRS1, GPC4, SLC35B3, MTMR4, MRPS7, TSLIG3C, CNDP2, PRELID3B, HSPA5, CFDP1, PYGL, CPNE3, COL9A2, ZC3H11C, ZNF302, EPS8, SPCS3, PYM1, PPARG, MRPL27, ATRAID, CCDC47, SEC62, TMBIM6, TMEM69, SEC23A, SLIRP, NDUFA2, GCM1, UIMC1, RBBP4, CWC27, NDUFS7, SLC35C1, CTSV, SERPINB1, ERG28, DDX50, BLOC1S2, HLA-C, H4C9, MRPL30, H2AX, EPCAM, SMARCAD1, NAA50, PIM3, MITF, JPT1, CFL1, PITPNB, IGSF3, EIF4G2, NDUFB6, CEPT1, CENPE, GADD45GIP1, ZMYND11, PJA1, OLFML1, MTDH, HIBADH, CALU, SUSD1, COPS4, BTN2A1, RAB15, FBN2, MRPS35, GPX4, RAE1, PDIA3, SNRNP27, MARCKSL1, DMAC2L, CYREN, DDB2, ADIPOR1, MED6, UQCRC2, UQCC2, NT5DC4, SPAST, NECAP1, PSMD7, OS9, PDHX, SCARB2, GFM2, AMOTL2, TFRC, HEBP2, MED18, NUDCD1, WDR43, KBTBD3, COA7, DCTD, SERTAD4, ABRACL, CMAS, PRDM4, USP14, NDUFA3, S100A11, BSPRY, KIAA1217, SNRPB, LPIN1, GOLT1B, CD24, NDUFAF4, TSEN15, SNRNP40, DRAM1, RNF141, TUBB4B, BTF3L4, ERBB3, ZNF608, FZD7, CD151, UQCR11, NELFCD, SNRPG, EI24, SERINC1, CENPO, FPGT, TMX2, CALM1, GORAB, MYL5, UBE2I, TRUB1, COA4, FKBP1A, INTS13, BNIP2, VKORC1, UQCRH, PON2, EFCAB14, CCDC117, MRPS30, ECSIT, RBSN, HAUS2, GCSH, TMEM135, ACTR6, CES2, MED20, DSE, SERF2, CNPY3, AGPAT5, ZSWIM1, PIGT, NUDT21, KRIT1, SEPTIN10, EIF4EBP2, ARHGEF35, RBM18, ACP3, DDT, PRPS1, SLC61A1, MTHFD1, EDEM2, ARL11, PTTG1IP, PRSS12, DBNDD1, SORL1, SOD1, CDK2AP2, CEP250, ETFA, HNRNPH2, RMND5A, NDUFB11, TAF15, TFB2M, PWP1, NIFK, HSPE1, DDB1, RPL39L, SHMT1, GNS, RAP1A, TRIM23, SLC44A2, RPN2, MRPS26, MPC1, SLC16A3, PLRG1, RPF1, PRCP, GPSM2, OXSR1, SAFB, BUB1, NGRN, ITM2A, GRN, C11orf58, SLC1A3, BTBD3, KDELR2, MAGED2, KHDRBS1, MED9, PAK1, HTATIP2, HIKESHI, PPIG, ARL6IP1, TDRKH, THAP5, DSC2, RIDA, ATP2B1, CDC73, MGAT3, MRPL40, CDC23, ATP5PF, GRHL3, BORCS6, MRPL34, CCND1, SF3B6, LSM6, PSMC4, SLC5A5, OTUD4, RAB1A, RCN2, ZNF449, MRPS34, C14orf119, COQ2, PSMB6, PEX5, PPP3R1, RBBP9, TTC9C, PTMA, ANAPC13, APH1A, DDX23, PFN2, CISD1, IBTK, FBXO33, TGOLN2, RP2, EMC2, GON7, XRN2, GTF3C6, COMMD3, FNTA, ZKSCAN2, JRKL, NDUFA11, SLC16A1, SPATA21, NPM1, KPNA2, ADSS2, TMEM97, PTRH2, C17orf58, CCDC107, WASL, ZNHIT6, LRATD2, PRPF19, SLTM, PIMREG, SMARCA2, ROMO1, DUT, TMED2, LONP1, SLC35A4, SLC25A1, CAAP1, ITGB1, DHTKD1, UBE2A, MMACHC, BTG2, PABPC1, BAG4, GNPTAB, CAPZA1, DKC1, CTTNBP2NL, PA2G4, ACBD3, ZWINT, MYL6B, LCP1, ZNF225, CNOT9, ATG13, AASDHPPT, NFYB, MCM4, MTARC1, MRPL2, PABPC3, PRPF38A, ATF6, ABCD4, AHNAK, IL17RD, AKR1A1, VPS25, SH3BGRL, MFAP1, C4orf46, ZNF184, MRPS5, PAIP2, SYPL1, HDLBP, BZW2, NEMP2, GRPEL1, CTDSPL, MBD2, RPL17, BSDC1, ACOX1, AHSA1, SKIDA1, DCBLD1, MRPL51, CFAP20, ATP5MC2, PCGF6, ITGAV, LEPROT, ARFIP2, HACD2, FASTKD4, MFSD6L, PPP6C, SSNA1, SPDL1, COPS3, AGGF1, PRRC1, QNG1, HSBP1, HS2ST1, TM9SF2, MOCS1, PSMC3, VAT1, FDPS, HSPBAP1, COPS9, COG2, SSR3, ESRRA, CEP78, RAB7A, HMBS, RPL22L1, UGGT1, SNRPC, TRIM33, COMMD9, GNG12, C1orf105, EIF1AX, MEAF6, CYCS, MSL3, MDH2, AMOT, UROD, APP, PRNP, PPT2, SEPTIN7, RAB11A, VBP1, ERCC6L, SUMO1, STOML2, CNOT2, SHF, MMUT, FOCAD, COA3, RTCB, PYGO2, SREBF2, CLPX, E2F5, ORMDL3, TARDBP, CAST, PAFAH1B1, ZNF232, PARP1, PFKM, MTPN, HADHA, ZNG1E, SRSF9, EXT2, UBE2N, CHML, SPARC, CHEK1, PPP2R5C, ARL5A, GDI2, SNX32, CASP3, OGFOD2, METAP1, JUND, MTPAP, MISP3, FTSJ1, EFNA4, SEPTIN11, CSTF2, GORASP2, UQCRC1, NLN, SMIM20, USP16, CZIB, GCLM, LSM2, TP53RK, AIP, MRPL50, CDC50A, LEPROTL1, PAK4, CIAO2A, IWS1, MESD, CUTA, MRPS12, WNT7A, UBE2T, PPP2R1B, WLS, NDUFB1, TSPAN12, BCLAF1, MAK16, F11R, ZNG1A, CD2BP2, RAN, RDH11, TEDC1, RHEB, TSLIG3A, MRPL35, PIK3CB, TACSTD2, MMP14, NBN, CYB561D2, TRAPPC4, LOXL2, PGD, PDIA6, TAGLN2, OTULINL, UBE2D3, POLR2C, MYORG, MYCBP, ABCB7, RAD23B, CDCA3, FURIN, PGM2, COX8A, ASF1A, TIMM17B, ZNF3, JSRP1, KNOP1, ALYREF, HNRNPC, MOB1A, C1orf122, TSR2, PES1, SHOC2, DDX27, NCK1, H2BC12, WDR3, CLCN5, COQ5, SEC61G, ENOPH1, CLTA, ATP6V1C2, EED, MRPS2, DPY19L1, TUBB, TNFRSF19, INSR, BCL2L11, HSP90AA1, POC5, VTI1B, TMEM14A, IPO5, C8orf33, PEBP1, C9orf40, OSGEP, DNAJC18, RBX1, SH3BGRL2, ACSL1, RPUSD3, DYNC1LI1, STK26, GMNN, GOLGA4, TOMM70, CIPC, SNX18, ZC3H11B, COQ9, DARS2, PITX2, GANAB, B4GALT5, TRA2B, EID1, ID2, PALLD, OSTF1, TXNDC17, CEMIP2, KPNB1, BBIP1, LMAN1, TNNT1, GFPT1, ACSL6, CHD1L, YY1, CHMP2B, COPZ1, PLEK2, MRPL52, MED19, TMEM14C, PLOD2, CDCA5, ITGB3BP, API5, KPNA6, PAICS, ATXN10, PTMS, ATP6AP2, TSEN34, NOLC1, CCNDBP1, ARL1, CDK4, MOCS2, OST4, EXOSC9, UBE2M, GALM, NDUFB5, PSPH, CSAG1, YWHAB, ATP5IF1, PRP4K, SEPTIN6, SPC25, TAB1, ERO1A, ZNF770, ODC1, MAGEA8, TRAM1, RANBP1, CTU1, PSMB7, SET, TRIP13, CHP1, ARL3, ACSL3, RTN3, HINT2, PAM, NUCB1, SLC15A4, GALNT1, SF3A3, CLDN6, SERPINH1, SLC39A8, PARK7, IFT25, TXNDC16, EMC1, ZNF823, LAMC1, COX5B, CCDC90B, BBOF1, RRM1, EID2, TMA16, FAM32A, FKBPL, GSTZ1, AP3M1, SLC25A36, SNAPC2, SELENOW, GOLGB1, C5orf15, RAB30, RAB25, FUS, NDUFC1, ADGRG1, ZNF579, HSD17B10, OSTC, LGR4, UBQLN2, NIT1, STT3A, ST6GAL1, XRCC5, ZFP82, GNPNAT1, THYN1, PHF5A, PSMD14, SF3B2, SRP14, ZNF639, AIRIM, ANO6, MRPL33, MSH2, GSTM3, KCNS3, YES1, CIMIP2A, RPE, RDH14, ZNF229, CALM2, NUDT7, FOXP4, IRF2BP1, ALDH3A2, MSMO1, BRIX1, CRIP1, SERINC5, TRIAP1, ATP5F1B, PEG10, NDUFA5, DNPH1, COXFA4, ENC1, PPP2R2A, USP5, UBB, ZNF670, POFUT1, METTL5, NDUFB10, COPB2, PREPL, SPR, NAGK, DAG1, UBFD1, ZCCHC9, SLC6A19, CDC123, UQCRB, CA2, ANKRD49, ACTR3, ALDH6A1, DDX24, PATL1, NCK2, CLINT1, ZBED11, GPANK1, KCTD12, CIAPIN1, BROX, INTS14, COQ10A, CTBS, B3GALT9, NKAP, RMP64, ISCA2, HSPA1A, U2AF2, ATP6V1D, PPM1G, GET1, EIF3J, ITGB5, MGAT2, NDUFA6, INSIG1, UTP11, BZW1, ARHGAP22, SSH3, TMEM184C, CKAP2, TRAPPC11, PPIA, AIDA, ARL10, MAPK8, MCRIP2, C1GALT1C1, DDX20, YPEL2, GSPT1, ZNF200, FXYD3, GUF1, WASHC2A, BRK1, DCP2, RSBN1, DFFB, BRD7, MAGEA2, XPR1, ACTR2, SPTLC1, DLAT, MRPL18, RDX, CYSTM1, RBM8A, ATP5MC3, SNRPF, CBX3, YKT6, CNTNAP2, LUC7L, PTGES, ATPAF1, NDST1, RBBP7, QRSL1, EMC4, POLR2H, MYOF, ZNF19, GPAM, ISX, TM7SF3, DCAF11, NDUFS6, CLDN7, PDE12, ECHDC1, COPG1, SKIC8, EIF2B5, E2F8, HYOU1, SVBP
